Paper: PMC10060224
Gene lists read by software from the paper's tables and supplementary files (Rummagene). Names were converted to human gene symbols, whatever the organism studied; row order is not kept.

Column: 41467_2023_37480_MOESM5_ESM.xlsx-Table_1-gene
Genes (431): ACTL6A, AKAP8, AKAP8L, APBB1, ARID4A, ARID4B, ARID5B, ARRB1, ASH1L, ASH2L, ASXL1, ATF2, ATG5, ATM, ATRX, ATXN3L, ATXN7, ATXN7L3, AURKA, AURKB, AURKC, AUTS2, BAP1, BAZ1B, BAZ2A, BCL6, BCOR, BEND3, BMI1, BRCA1, BRCA2, BRCC3, BRD1, BRD7, BRD8, BRMS1, BRMS1L, BRPF1, BRPF3, C6orf89, CAMK2D, CARM1, CBX8, CCNA2, CCNB1, CDC73, CDK1, CDK2, CDK9, CDY1, CDY2A, CDYL, CHD3, CHD4, CHD5, CHEK1, CHEK2, CHTOP, CLOCK, CNOT6, COPRS, CPA4, CREBBP, CRTC2, CSDE1, CTBP1, CTCF, CTCFL, CTNNB1, CTR9, CUL4B, CXXC1, DDB1, DDB2, DMAP1, DNMT1, DNMT3B, DOT1L, DPPA2, DPY30, DR1, DRD1, DRD2, DRD3, DRD4, DTX3L, DYDC1, DYDC2, EED, EHMT1, EHMT2, EID1, ELK4, ELP3, ELP4, ENY2, EP300, EP400, EPC1, EPC2, EYA1, EYA2, EYA3, EYA4, EZH1, EZH2, FBL, FKBP10, FLCN, FMR1, FOXP3, GATA2, GATA3, GCG, GFI1, GFI1B, GTF3C4, HAT1, HCFC1, HDAC1, HDAC10, HDAC11, HDAC2, HDAC3, HDAC4, HDAC5, HDAC6, HDAC7, HDAC8, HDAC9, HIPK4, HLCS, HMG20B, HMGA2, HR, HSF4, HUWE1, ING2, ING3, ING4, ING5, IRF4, ISL1, IWS1, JADE1, JADE2, JADE3, JARID2, JDP2, JMJD1C, JMJD6, KANSL1, KANSL2, KANSL3, KAT2A, KAT2B, KAT5, KAT6A, KAT6B, KAT7, KAT8, KDM1A, KDM1B, KDM2A, KDM2B, KDM3A, KDM3B, KDM4A, KDM4B, KDM4C, KDM4D, KDM4E, KDM5A, KDM5B, KDM5C, KDM5D, KDM6A, KDM6B, KDM7A, KDM8, KMT2A, KMT2B, KMT2C, KMT2D, KMT2E, KMT5B, KMT5C, LDB1, LEF1, LEO1, LIF, LOXL2, MACROH2A1, MBD3, MBIP, MCRS1, MEAF6, MECOM, MECP2, MEN1, MIER1, MIER2, MORF4L1, MORF4L2, MRGBP, MSL1, MSL2, MSL3, MT3, MTA1, MTA2, MTA3, MTF2, MTHFR, MUC1, MYB, MYOCD, MYOD1, MYSM1, NAA40, NAA50, NAA60, NACC2, NAP1L2, NCOA1, NCOA3, NEK11, NELFE, NIPBL, NOC2L, NOS1, NR1H4, NSD1, NTMT1, OGT, OTUB1, PADI1, PADI2, PADI3, PADI4, PADI6, PAF1, PAX5, PAX7, PAXBP1, PAXIP1, PCGF1, PCGF2, PCGF3, PCGF5, PCGF6, PCNA, PELO, PER1, PER2, PHB1, PHC1, PHF1, PHF19, PHF2, PHF20, PHF21A, PHF8, PIH1D1, PINK1, PIWIL2, PKN1, POLE3, POLE4, POLR2A, PPARGC1A, PPM1F, PPP1R1B, PPP5C, PRDM12, PRDM13, PRDM14, PRDM16, PRDM2, PRDM4, PRDM5, PRDM6, PRDM7, PRDM9, PRKAA1, PRKAA2, PRKCA, PRKCB, PRKCD, PRKD1, PRKD2, PRMT1, PRMT2, PRMT3, PRMT5, PRMT6, PRMT7, PRMT8, PWP1, PYGO2, RAG1, RBBP4, RBBP5, RBBP7, RBM14, RCOR1, REST, RIF1, RING1, RLF, RNF168, RNF2, RNF20, RNF215, RNF40, RNF8, RPA3, RPL23A, RPS6KA4, RPS6KA5, RTF1, RUVBL1, RUVBL2, RYBP, SALL1, SAP18, SAP30, SAP30L, SART3, SATB1, SDR16C5, SET, SETD1A, SETD1B, SETD2, SETD3, SETD5, SETD6, SETD7, SETDB1, SETDB2, SETMAR, SFPQ, SIN3A, SIN3B, SIRT1, SIRT2, SIRT3, SIRT6, SIRT7, SKI, SKIC8, SKP1, SMAD4, SMARCAD1, SMARCB1, SMYD1, SMYD2, SMYD3, SNAI2, SNCA, SNW1, SPI1, SRCAP, SREBF1, SUDS3, SUPT3H, SUPT6H, SUPT7L, SUV39H1, SUV39H2, SUZ12, TADA1, TADA2A, TADA2B, TADA3, TAF1, TAF10, TAF12, TAF1L, TAF5, TAF5L, TAF6L, TAF7, TAF7L, TAF9, TAF9B, TBL1X, TBL1XR1, TBL1Y, TET1, TET2, TET3, TRIM16, TRIM37, TRIP12, TRRAP, TTF2, UBE2A, UBE2B, UBE2E1, UBE2N, UBE2U, UBR2, UBR5, UCN, UHRF1, UIMC1, USP15, USP16, USP17L2, USP21, USP22, USP3, USP49, USP51, USP7, UTY, VRK1, WAC, WBP2, WDR5, WDR82, YEATS2, YEATS4, ZMYND8, ZNF274, ZNF304, ZNF335, ZNF451, ZNHIT1
